Gene lists read by software from the paper's tables and supplementary files (Rummagene). Names were converted to human gene symbols, whatever the organism studied; row order is not kept.

Genes (5): BTD PEG3 RPLP2 SPATA6 SPON1
Column: peerj-06-5285-s003.docx-0-Gene
Caption: the 21-gene expression set with the description of each gene sets are attached in **Appendix S3**  GSEA analysis result  Click here for additional data file

Genes (7): ASF1B COPB2 HIGD1A PDHB PSMD6 RPL15 SLC5A3
Column: peerj-06-5285-s003.docx-1-Gene
Caption: the 21-gene expression set with the description of each gene sets are attached in **Appendix S3**  GSEA analysis result  Click here for additional data file

Paper: PMC6064203
